Paper: PMC9464252
Source: Rummagene, which extracts columns of genes from supplementary tables. Genes are given as human symbols even where the study used another organism, and not in the table's order.

Column: 41467_2022_32864_MOESM4_ESM.xlsx-Supplementary_Data_1-gene_name
Caption: Merging the results from all models yielded a total of **1**  Supplementary Data 1
Genes (125): ALB CETP A1CF FNDC1 ANKRD12 HSPG2 UGT1A7 UGT1A6 SYNJ2 CGNL1 ABCB4 MAP3K4 SLC22A12 ATG16L1 SHARPIN GPLD1 CYP2R1 RHAG ZNF12 LCAT CASR ANGPTL3 IQGAP2 FCGRT UGT1A4 G6PC1 APOB SLC22A7 PDZK1 LPL GIGYF1 SLCO1B1 UGT1A1 ANGPTL4 ABCG2 DHCR7 EDEM1 TNFRSF13B ABCB11 UGT1A10 GHRH CRP GOT1 UGT1A3 EXOC3L4 SLC9A5 DNAH2 PAPPA2 PLEC ABCA1 USP40 CLDN10 APOA1 GCK SLC22A1 PCSK9 TRPM8 PPARG PRPSAP1 IGFALS PKD1 MAS1 HBB MROH2A JAK2 UGT1A8 SLC30A8 LDLR LIPG INSR CLNK G6PC2 UGT1A9 LPA APOC3 LIPC SHBG GCM2 ASGR1 SLC2A9 PIEZO1 ANGPTL8 APOA5 LRP2 NDUFB8 AGPAT4 SLC47A1 SLCO1B3 PFKM CST3 ABCA6 FLG CLEC10A GH1 KDM6B ENPP1 SH2B3 IGFBP3 PLIN1 GPT HNF4A UGT1A5 SLC39A4 SLC22A2 PNLDC1 MRPL18 DOCK7 PDE3B ALPL B4GALNT3 SOD2 IGF2R SLC34A3 DGKD SCARB1 PKHD1 SLC22A3 ECE1 NR1H3 TM6SF2 SPTA1 PLG APOE GGT1 CD36

Column: 41467_2022_32864_MOESM4_ESM.xlsx-Supplementary_Data_1-ensembl97_id
Caption: Merging the results from all models yielded a total of **1**  Supplementary Data 1
Genes (123): UGT1A7 PLIN1 PPARG UGT1A10 GCK HBB ANGPTL4 DNAH2 PKD1 SLC9A5 CST3 LRP2 ANGPTL3 AGPAT4 CLNK HSPG2 NR1H3 G6PC2 ZNF12 ABCB11 SHBG MROH2A DGKD EDEM1 ABCA6 GCM2 MRPL18 RHAG SPTA1 ASGR1 FNDC1 IGFBP3 SLC47A1 SLC22A3 PIEZO1 PDE3B ENPP1 IQGAP2 SLC22A12 APOA1 TRPM8 DHCR7 GPLD1 CETP GOT1 UGT1A8 LDLR ECE1 CGNL1 SLC22A2 LPA CASR SLCO1B3-SLCO1B7 SCARB1 LIPG FLG MAP3K4 GGT1 PRPSAP1 IGF2R ANKRD12 HNF4A SLC30A8 PDZK1 JAK2 GIGYF1 PNLDC1 GPT APOC3 ABCG2 ALPL G6PC1 LPL APOA5 UGT1A1 UGT1A4 PAPPA2 PLG LIPC UGT1A6 A1CF PCSK9 MAS1 KDM6B CYP2R1 SH2B3 TM6SF2 EXOC3L4 SLCO1B3 LCAT ANGPTL8 B4GALNT3 ABCB4 GH1 ABCA1 USP40 INSR SYNJ2 PFKM FCGRT SLCO1B1 CLEC10A CLDN10 SLC2A9 CD36 GHRH TNFRSF13B DOCK7 SHARPIN ALB PKHD1 SLC34A3 PLEC NDUFB8 SLC39A4 CRP APOB ATG16L1 UGT1A9 IGFALS APOE SLC22A7 SLC22A1

Column: 41467_2022_Article_32864.nxml--gene_name
Caption: two studies published at the time of writing15,16 (Supplementary Data 4). Twenty-one out of 1**2**  Significant genes with non-hematological trait associations in other RVASHSPG2B4GALNT3FLGAPOBPCSK9APOC3LDLRPDE3BJAK2G6PCTM6SF2SRSF2PIEZO1GCKGIGYF1HBBSHBGIGFALSGH1GHRHPAPPA2UGT1A1ABCB4SYNJ2SLC22A12ALDH16A1ABCG2TNFRSF13BANKRD12PKD1
Genes (30): PKD1 PCSK9 PDE3B SYNJ2 ANKRD12 IGFALS GCK GH1 SRSF2 SHBG G6PC1 TM6SF2 FLG TNFRSF13B APOC3 GHRH LDLR HSPG2 HBB JAK2 UGT1A1 ALDH16A1 PAPPA2 ABCB4 APOB PIEZO1 SLC22A12 GIGYF1 ABCG2 B4GALNT3

Column: 41467_2022_32864_MOESM7_ESM.xlsx-Supplementary_Data_4-gene_name
Caption: sizes by comparing with two studies published at the time of writing15,16 (Supplementary Data **4**)  Supplementary Data 4
Genes (133): GIGYF1 LIPG PCSK9 LPA HBB PLG ALDH16A1 SLC9A5 ENPP1 IGFBP3 SLC2A9 CYP2R1 PKHD1 G6PC2 TM6SF2 GPT ZNF7 AGPAT4 GCM2 APOB GOT1 SYNJ2 HNF4A LIPC SRSF2 LDLR ALB SLC30A8 SLC22A3 NLRP3 PDE3B CASR UGT1A9 SPTA1 ASGR1 DHCR7 PLEC SH2B3 FCGRT ATG16L1 USP40 ABCB11 FNDC1 UGT1A5 ABCB4 CST3 CLDN10 FLG APOA1 LCAT MROH2A NR1H3 SOD2 MRPL18 TNFRSF13B PNLDC1 GPLD1 ABCA1 JAK2 INSR SAG ANGPTL3 MAP3K4 ANKRD12 ANGPTL4 BOP1 ABCG2 SLC22A12 SLC39A4 UGT1A7 GH1 EHBP1L1 CRP ECE1 APOA5 DNAH2 LPL CETP G6PC1 IGFALS UGT1A4 APOE HSPG2 SLC22A7 ABCA6 UGT1A3 SLC22A1 KDM6B IGF2R SHBG GHRH PFKM RHAG EDEM1 CLNK CGNL1 ALPL IQGAP2 CD36 PRPSAP1 PAPPA2 DGKD PIEZO1 MAS1 PLIN1 SLCO1B1 A1CF SLCO1B3 GCK PPARG UGT1A8 SLC34A3 NDUFB8 DOCK7 ANGPTL8 UGT1A10 B4GALNT3 SLC22A2 LRP2 UGT1A1 GGT1 CLEC10A PKD1 UGT1A6 CNNM1 SLC47A1 ZNF12 TRPM8 PDZK1 APOC3 SCARB1 SHARPIN EXOC3L4
